Source: Rummagene, which extracts columns of genes from supplementary tables. Genes are given as human symbols even where the study used another organism, and not in the table's order.

Genes (10): F3 F2 F12 F9 F8 F11 F7 ATP5PF F5 F10
Column: 41467_2020_19933_MOESM7_ESM.xlsx-S5-NMF_factor
Caption: comparing factor weight distributions across different breast cancer and normal tissue cohorts (Supplementary Data **5**)  Supplementary Dataset 5

Paper: PMC7710739
